Paper: PMC5866236
Gene lists read by software from the paper's tables and supplementary files (Rummagene). Names were converted to human gene symbols, whatever the organism studied; row order is not kept.

Column: v1.xml-Table_1-Oxidative_stress
Genes (11): NQO1, GSR, SQSTM1, TXNRD1, GSTP1, FTH1, TXN, GCLC, PRDX1, HMOX1, GCLM

Column: v1.xml-Table_1-Hypoxia_signaling
Genes (8): HMOX1, BNIP3L, MMP9, SLC2A1, ADM, SERPINE1, ARNT, VEGFA

Column: v1.xml-Table_1-Osmotic_stress
Genes (6): NFAT5, AKR1B1, EDN1, AQP1, SLC5A3, HSPA4L

Column: v1.xml-Table_1-Apoptosis
Genes (5): CASP1, FAS, MCL1, TNFRSF10B, TNFRSF1A

Column: v1.xml-Table_1-Autophagy
Genes (6): FAS, ATG5, BECN1, ATG7, ULK1, ATG12

Column: v1.xml-Table_1-Necrosis
Genes (7): TXNL4B, FAS, PVR, GRB2, RIPK1, PARP1, TNFRSF1A

Column: v1.xml-Table_1-Inflammatory_response
Genes (9): CD40LG, TLR4, CCL2, IL1A, IFNG, IL6, IL1B, CXCL8, TNF

Column: v1.xml-Table_1-Cell_Cycle
Genes (7): HUS1, MRE11, DDIT3, NBN, RAD17, CDKN1A, RAD9A

Column: v1.xml-Table_1-DNA_damage_responses
Genes (8): RAD51, DDB2, TP53, GADD45G, GADD45A, ATR, ATM, XPC

Column: v1.xml-Table_1-Unfolded_protein_Response_UPR
Genes (12): HSPA1A, ATF4, CALR, BBC3, DDIT3, HSPA5, DNAJC3, ATF6B, HSP90B1, BID, ATF6, HSP90AA1

Column: v1.xml-Table_3-Unnamed_0
Genes (28): NBN, GRB2, ULK1, BNIP3L, SERPINE1, XPC, TNFRSF10B, TXN, ATG7, CALR, HMOX1, GADD45A, GSTP1, HSPA4L, ATG12, TXNRD1, BBC3, PVR, ATG5, TNFRSF1A, ATF6B, GCLC, TLR4, RIPK1, AQP1, MCL1, AKR1B1, TP53

Column: v1.xml-Table_4-Pathway
Genes (5): DDB2, TP53, ARNT, TXN, RAD51
